Gene lists read by software from the paper's tables and supplementary files (Rummagene). Names were converted to human gene symbols, whatever the organism studied; row order is not kept.

Genes (6): ANGPTL3, APOA1, APOA5, APOC1, APOC3, PCSK9
Column: supplementary_materials_bbaf250.pdf-4-APOA1; supplementary_materials_bbaf250.pdf-5-PCSK9

Genes (5): APOA1, APOA5, APOC1, APOC3, PCSK9
Column: supplementary_materials_bbaf250.pdf-97-ANGPTL3

Paper: PMC12140020
